Paper: PMC12010166
Gene lists read by software from the paper's tables and supplementary files (Rummagene). Names were converted to human gene symbols, whatever the organism studied; row order is not kept.

Column: supplemental_table2_elaf004.xlsx-DEG_female-names
Genes (249): SACK1B, MAGEC2, AQP4, HOXD13, AQP3, GABRQ, COX7B2, CT45A2, MAGEA2, PCDH20, PCSK2, CSAG3, ATP13A4, AKR1B10, OTOP2, RPL3L, GAGE4, MAGEA4, GLB1L3, DDX53, MAGEA10, HTR2C, CSAG2, PLPPR1, TRIM15, OR1F1, KLK8, GFRA3, MAGEA6, NELL1, ADAMTS20, SBSN, SFTPB, SPX, POPDC3, HBE1, IGF2BP1, ZIC1, CACNA2D2, CD1A, NKX2-1, ADGRF4, MAGEB6, SCGB3A1, PPP4R3C, SORCS2, PSCA, HOXA13, DEFB103B, MUCL1, IL20RB, CTAG1B, MAGEB16, MAGEA8, GAL, SFTPA2, F2, PRDM16, TMEM40, PIGR, KCNH5, HOXA11, HOXD11, OR5M11, SLC1A7, NAPSA, SMC1B, IL37, C4BPA, UPK2, PADI1, SYT13, SSX4, SSX1, UPK1B, CASP14, KRT16, ZIC4, GJB3, CRYBG2, MAGEC1, SLC6A15, CNGA3, TDRD12, PTPRN, ABCA3, CTSV, LMO3, FAM25A, IRX4, CSAG1, CT45A1, INSL4, AKR1B15, FOXE1, FGB, COL7A1, SLC13A5, LY6D, CFAP221, MAGEA9B, SLC46A2, ZNF716, AGR3, LY6K, FOXL2, TMEM132D, NAA11, OR51B5, ZIC5, TP53TG3B, CHMP1B, PLA2G12B, GAGE2A, ENAM, C16orf89, RHCG, PASD1, C2orf78, SPRR1B, CT45A5, GAGE12D, DCAF8L1, ADGRD1, KRT6A, IL36RN, ATOH8, ELANE, CYP4B1, CLDN18, UGT1A7, GAB4, MAGEA1, KLK9, ABCC2, S100A7, MYBPHL, MKRN3, PGC, CGB8, TMEM163, PRAME, RSPO2, PLA2G1B, YBX2, SH2D5, TMPRSS11F, TEX15, MAGEA11, HABP2, CLDN2, HHIPL2, PAGE1, SHOX2, PAGE2B, DCAF4L2, S100A7A, LHX5, PRDM9, CPA4, SLC26A9, SPTSSB, SCTR, GAGE2D, PAX7, GGTLC1, ALOX15B, KRT81, FAM133A, HLF, WIF1, ACTL8, GPR15LG, TNS4, PAGE2, TGM5, SPANXB1, SYT5, F11, LCE3E, PNPLA5, DMBT1, LIN28A, IGSF9B, KLK7, BMP5, PRG4, LYPD3, CACNG7, ZNF385B, UCN2, MAGEB2, SCGB3A2, PADI3, CHIA, CTAG2, CD207, PPP2R2C, PPP1R1B, IRX6, CNTNAP5, SFTPD, IAPP, SAGE1, HTR1D, ZNF280A, CASR, GPR87, DMRTC2, MEIOB, SFTPC, C12orf56, CRYM, GPR158, LIN28B, MUC16, SPANXC, SHISA3, SLC1A6, FCER1A, SFTPA1, KRT6B, LIPK, SPINK5, MAGEA12, ACP7, NR0B2, TCHHL1, VSIG2, GABRA3, MAGEA3, SPANXA2, GAST, IGF2BP3, TNNT1, PRMT8, AQP7, S100P, PEBP4, GJB1, GKN2, CEACAM8, SLC15A1, SERPINB5, C20orf141, SUSD2, AQP5, KLK6, KRT6C
